Source: Rummagene, which extracts columns of genes from supplementary tables. Genes are given as human symbols even where the study used another organism, and not in the table's order.

Genes (20): ACOT4, ACSL1, ADH1A, ALDOA, ATP5F1A, COX5A, CPT1A, CPT2, ENO1, GPX3, GSTA2, HK1, LPL, NDUFA9, NMRK2, NQO1, PDK1, SDHB, TFAM, UQCRC2
Column: nutrients-16-00305.nxml-Table_1-Gene

Paper: PMC10818974
